Source: Rummagene, which extracts columns of genes from supplementary tables. Genes are given as human symbols even where the study used another organism, and not in the table's order.

Genes (13): AGT, AURKA, CD36, CHAF1B, CXCL10, EIF2A, HNRNPK, IFIH1, LMNB1, PPIA, PTPRN, REG3A, TNF
Column: ctr-39-3-214.nxml-Table_1-LABScreen-only_n_14

Genes (16): AGRN, ARHGDIB, CXCL11, CXCL9, ENO1, FLRT2, GAPDH, GDNF, GSTT1, IFNG, LMNA, PECR, PRKCH, PRKCZ, TUBA1B, VIM
Column: ctr-39-3-214.nxml-Table_1-Shared_antigen_n_25

Genes (31): ADGRL1, APOL2, ATP5F1B, CD40, CGB5, CRYGD, CSF2, CXCL8, DEXI, EMCN, FAS, HARS1, HSPB1, ICAM1, IL21, KRT18, KRT8, LGALS3, LGALS8, NUCLEOLIN, P2RY11, PTPRO, ROR1, SHC3, SNRPB2, SNRPN, SSB, STAT6, TUBB, VCL, VEGFA
Column: ctr-39-3-214.nxml-Table_1-LIFECODES-only_n_35

Paper: PMC12521850
